Source: Rummagene, which extracts columns of genes from supplementary tables. Genes are given as human symbols even where the study used another organism, and not in the table's order.

Genes (7): CARNS1, G6PC1, MYOD1, PPARA, PPARGC1A, SLC7A5, TNNI1
Column: mmc1.docx-0-Abbreviations

Paper: PMC13544318
